Source: Rummagene, which extracts columns of genes from supplementary tables. Genes are given as human symbols even where the study used another organism, and not in the table's order.

Genes (166): UBD PADI2 NR4A3 SELE IL2RA TGM2 MAMDC2 KCNN4 MT1A CADM3 ADAM8 CYP1B1 SHISA3 CTSE SLCO2A1 COL4A4 RND1 BMPER FGG HGF GZMK WNT6 LTB MFAP4 PAEP ABCA3 SERPINA1 RETN THBS1 FN1 BIRC3 TNFSF8 CLIC5 NAPSA SOX14 CCL18 MS4A15 CCBE1 CCL7 CCR4 AGTR2 GFY ITK CXCR3 ANKRD33B ITIH5 C7 CCR2 FBN1 SPOCK2 SFTPC SLC16A4 IL21R TAC1 FGF7 ADAMTS16 HLA-DQA2 HABP2 ZNF385B ARL14 EXOC3L4 MYO1G COMP AOC3 NFATC2 CYBB CD70 MYBPC2 CIITA CCL19 SUSD2 LRRN4 VCAM1 SLC34A2 IGLL1 ABI3BP SSTR2 CRTAC1 MYCN MARCO CLDN6 PLA2G1B KRT7 PARM1 FOXI1 CILP NKX2-1 CLDN18 MSLN SFTPD TFPI2 PTGER2 IL17REL WDFY4 MRC1 PIK3CG PCP4 PNMA2 C16orf89 HLA-DOA CAPN6 LMO3 GALNT17 FGB TLR10 KCNA3 PAGE2 VSTM2L CSF2RB CCL13 PEBP4 CLEC1A SSC5D MOXD1 ITGBL1 TNFRSF9 FOLR1 PLN LRRC55 IRX1 PRRX1 AQP4 MIA SFTA2 TIMP3 L1CAM GREM1 SPIB OLR1 ODAM DOK5 DPP4 SLC22A31 TRPA1 DDIT4L DMBT1 NDNF VSIG1 REM1 TMEM52B HMCN1 ICAM1 ADRA2A CD163 LSAMP ATP10A TMEM119 SPON1 SLC14A1 GPR39 ADORA1 RET F5 ANKRD1 VGLL3 LRRC15 KANK4 NPTX1 KEL CHRDL2 DEFA5 FABP7 SYNPO2 KREMEN2 C4BPA COL8A1
Column: 13073_2022_1079_MOESM2_ESM.xlsx-Table_S4-Table_S4_Exhausted_Immune_classifier_167_genes_with_significantly_different_expression_between_the_Exhausted_Immune_class_and_the_Rest_class
Caption: The gene expression profiles of total 6**2**  Additional file 2: Table S1. Publicly available data sets used in this study. Table S2. Tools and software used in this study. Table S3. Publicly available gene signatures used in the study. Table S4. Exhausted Immune classifier (167 genes) with significantly different expression between the Exhausted Immune class and the rest class. Table S5. Differently methylation comparison of the 216 CpG located in the promoters of 162 exhaustion related genes. Table S6. Correlation between gene expression and methylation in the 162 exhaustion related genes with differentially methylated promoter

Genes (114): KRT19 ZNF556 SCNN1A ZNF750 DST EXOC3 GCLC KRT13 FAP ZIC2 CLDN8 CCDC90B FNDC3A FETUB MDGA1 CARD18 ETS1 NAV1 KLC1 FILIP1 F11R CCDC141 DLG2 MAFG RGS7 FAM194C CYP24A1 NOS1AP KRT6A GCG UGT1A6 CCR4 TRPM1 WIPF1 PAK5 FOLH1 CHRNB1 TFPI ARTN LRP1B AKR1B10 TP63 RUNX1T1 GPR146 SLC30A1 C2orf80 ALDH3A1 CLDN22 ISL1 LTB4R MAGOHB ATP6V1G3 MFAP4 DSG3 TSPAN4 MAPK10 CACNA2D3 YOD1 C10orf120 IGF2BP2 DEFB132 SP9 RAPGEFL1 CSTA HOATZ PLCL1 KRTAP2-3 PARP15 NFE2L2 SLAMF9 CTSS LPGAT1 TM4SF1 ESPN OTX2 SMAD7 BTBD19 VAPA B3GNT5 MMP2 MANSC4 LRRTM2 CNTF FBXL13 CPA3 KRT6B PIGC IMMP2L MAGEE2 IDO1 SYT1 MUC2 GJB6 C2orf15 IRF7 KCNK2 CHIT1 OR10J1 CECR2 SLC25A37 TXNRD1 KLF11 COL6A6 LRRC17 UGT1A10 ADH7 SH3TC1 CRACD GPX2 ATP1A4 MYO1G GET4 NT5E OR10AC1
Column: 13073_2022_1079_MOESM2_ESM.xlsx-Table_S5-Unnamed_1

Paper: PMC9264601
